Source: Rummagene, which extracts columns of genes from supplementary tables. Genes are given as human symbols even where the study used another organism, and not in the table's order.

Genes (8): SEPTIN7, SEPTIN10, SEPTIN6, SEPTIN9, SEPTIN8, SEPTIN2, SEPTIN3, SEPTIN11
Column: v1.xml-Table_2-Septin

Paper: PMC10881276
